Paper: PMC9022241
Source: Rummagene, which extracts columns of genes from supplementary tables. Genes are given as human symbols even where the study used another organism, and not in the table's order.

Column: 12864_2022_8404_MOESM4_ESM.xlsx-Sheet1-Unnamed_1
Caption: Following publication of the original article [1], it was reported that Fig. **4**  Additional file 4: Table S4. List of Mitochondrial protein genes derived from Mitocarta in cattle
Genes (1047): AADAT, AARS2, AASS, ABAT, ABCA13, ABCA9, ABCB10, ABCB6, ABCB7, ABCB8, ABCB9, ABCD1, ABCD3, ABCF2, ABHD10, ABHD11, ACAA1, ACAA2, ACACA, ACACB, ACAD10, ACAD11, ACAD8, ACAD9, ACADL, ACADM, ACADS, ACADSB, ACADVL, ACAT1, ACCS, ACLY, ACO1, ACO2, ACOT13, ACOT2, ACOT7, ACOT9, ACOX1, ACOX3, ACP6, ACSF2, ACSF3, ACSL1, ACSL4, ACSL6, ACSM1, ACSM3, ACSM5, ACSS1, ACSS3, ACYP2, ADCK1, ADCK2, ADCK5, ADHFE1, AFG1L, AFG3L2, AGK, AGMAT, AGPAT5, AGR2, AGXT, AGXT2, AHCYL1, AIFM1, AIFM2, AIFM3, AK2, AK3, AK4, AKAP1, AKAP10, AKR1B10, AKR7A2, ALAS1, ALAS2, ALDH18A1, ALDH1B1, ALDH1L1, ALDH1L2, ALDH2, ALDH3A2, ALDH4A1, ALDH5A1, ALDH6A1, ALDH7A1, ALDH9A1, ALKBH1, ALKBH3, ALKBH7, AMACR, AMT, ANGEL2, APEX2, APOO, APOOL, ARF5, ARG2, ARL2, ARMC10, ASAH2, ATAD1, ATAD3A, ATIC, ATP10D, ATP5F1A, ATP5F1B, ATP5F1C, ATP5F1D, ATP5F1E, ATP5IF1, ATP5MC1, ATP5MC2, ATP5MC3, ATP5ME, ATP5MF, ATP5MG, ATP5MK, ATP5PB, ATP5PD, ATP5PF, ATP5PO, ATPAF1, ATPAF2, ATXN2, AUH, AURKAIP1, BAD, BAK1, BAX, BCAT2, BCKDHA, BCKDK, BCL2, BCL2L1, BCL2L13, BCL2L2, BCS1L, BDH1, BID, BLOC1S1, BLTP2, BNIP3, BNIP3L, BOLA1, BOLA3, C1QBP, CA5A, CA5B, CARS2, CASP8, CAT, CBR3, CBR4, CCDC127, CCDC51, CCDC90B, CCT7, CDC25C, CEP89, CHCHD1, CHCHD10, CHCHD2, CHCHD3, CHCHD4, CHCHD6, CHCHD7, CHDH, CHPT1, CISD1, CISD2, CISD3, CKMT1B, CKMT2, CLIC4, CLPB, CLPP, CLPX, CLYBL, CMC1, CMC2, CMC4, CMPK2, COA1, COA3, COA5, COA8, COASY, COMT, COMTD1, COQ10A, COQ10B, COQ2, COQ3, COQ4, COQ5, COQ6, COQ7, COQ9, COX10, COX11, COX14, COX15, COX16, COX17, COX19, COX20, COX4I1, COX4I2, COX5A, COX5B, COX6A1, COX6A2, COX6B1, COX6B2, COX7A1, COX7A2, COX7A2L, COX7B, COX7C, COXFA4, CPOX, CPS1, CPT1A, CPT1B, CPT1C, CPT2, CRAT, CRLS1, CROT, CRY1, CRYZ, CS, CYB5A, CYB5B, CYB5R2, CYB5R3, CYC1, CYCS, CYP11A1, CYP24A1, CYP27A1, CYP27B1, D2HGDH, DAP3, DARS2, DBI, DBT, DCAKD, DCXR, DDAH1, DDX28, DECR1, DELE1, DGUOK, DHCR24, DHRS1, DHRS4, DHRS7B, DHTKD1, DHX30, DIABLO, DLAT, DLD, DLST, DMAC2, DMAC2L, DMGDH, DMPK, DNA2, DNAJA3, DNAJC11, DNAJC15, DNAJC19, DNAJC28, DNAJC30, DNAJC4, DNLZ, DNM1L, DTYMK, DUS2, DUSP26, DUT, EARS2, ECH1, ECHDC1, ECHDC2, ECHDC3, ECHS1, ECI1, ECI2, ECSIT, EEFSEC, EFHD1, EHHADH, ELAC2, EMC2, ENDOG, EPHX2, ERAL1, ETFA, ETFB, ETFDH, ETHE1, EXOG, FABP1, FAHD1, FAHD2A, FAM162A, FAM185A, FARS2, FASN, FASTK, FASTKD1, FASTKD2, FASTKD3, FASTKD4, FDPS, FDX2, FDXR, FECH, FH, FHIT, FIS1, FKBP10, FKBP8, FLAD1, FOXRED1, FPGS, FTH1, FTMT, FUNDC1, FUNDC2, FXN, GADD45GIP1, GAPDH, GATC, GATM, GCAT, GCDH, GCSH, GDAP1, GFER, GFM1, GFM2, GHITM, GK, GLDC, GLOD4, GLRX2, GLRX5, GLS, GLS2, GLUD1, GLYAT, GLYCTK, GNG5, GOLPH3, GOT2, GPAM, GPD2, GPI, GPT2, GRHPR, GRPEL1, GRPEL2, GRSF1, GSR, GSTK1, GSTO1, GSTZ1, GTPBP10, GTPBP3, GUF1, GUK1, HADH, HADHA, HADHB, HAGH, HAO2, HARS2, HCCS, HDHD3, HDHD5, HEBP1, HEMK1, HIBADH, HIGD1A, HIGD2A, HINT1, HINT2, HINT3, HK1, HK2, HMBS, HMGCL, HMGCS2, HOGA1, HSCB, HSD17B10, HSD17B4, HSD17B8, HSDL1, HSDL2, HSPA9, HSPB7, HSPD1, HSPE1, HTATIP2, HTRA2, IARS2, IBA57, IDE, IDH1, IDH2, IDH3A, IDH3B, IDH3G, IDI1, IMMP1L, IMMT, ISCA1, ISCA2, ISCU, ISOC2, IVD, KARS1, KGD4, KIF1B, KMO, KRT5, L2HGDH, LACTB, LACTB2, LAMC1, LAP3, LARS2, LDHB, LDHD, LETM1, LETMD1, LIAS, LIPT1, LIPT2, LONP1, LONP2, LRPPRC, LYPLA1, LYPLAL1, LYRM1, LYRM2, LYRM4, LYRM7, LYRM9, MACROD1, MALSU1, MAOA, MAOB, MARS2, MAVS, MCAT, MCCC1, MCCC2, MCEE, MCRIP2, MCU, MCUR1, MDH1, MDH2, ME1, ME2, ME3, MECR, METAP1D, METTL15, METTL17, METTL5, METTL8, MFF, MFN1, MFN2, MGARP, MGME1, MGST1, MGST3, MICU1, MICU2, MIEF1, MIMS1, MIMS2, MIPEP, MIX23, MLH1, MLYCD, MMAB, MMACHC, MMADHC, MMUT, MOCS1, MPC1, MPC1L, MPC2, MPST, MPV17, MPV17L, MPV17L2, MRM1, MRPL1, MRPL10, MRPL11, MRPL13, MRPL14, MRPL15, MRPL16, MRPL17, MRPL18, MRPL19, MRPL2, MRPL20, MRPL21, MRPL22, MRPL23, MRPL24, MRPL27, MRPL28, MRPL3, MRPL30, MRPL32, MRPL33, MRPL34, MRPL35, MRPL36, MRPL37, MRPL38, MRPL39, MRPL4, MRPL40, MRPL41, MRPL42, MRPL44, MRPL45, MRPL46, MRPL47, MRPL48, MRPL49, MRPL50, MRPL51, MRPL52, MRPL53, MRPL54, MRPL55, MRPL57, MRPL9, MRPS10, MRPS11, MRPS12, MRPS14, MRPS15, MRPS16, MRPS17, MRPS18A, MRPS18B, MRPS18C, MRPS2, MRPS21, MRPS22, MRPS23, MRPS24, MRPS25, MRPS26, MRPS27, MRPS28, MRPS30, MRPS31, MRPS33, MRPS34, MRPS35, MRPS5, MRPS6, MRPS7, MRPS9, MRS2, MSRA, MSRB2, MT-ATP6, MT-ATP8, MT-CO1, MT-CO2, MT-CO3, MT-CYB, MT-ND1, MT-ND2, MT-ND3, MT-ND4, MT-ND4L, MT-ND5, MT-ND6, MTCH1, MTCH2, MTCP1, MTFMT, MTFP1, MTFR1, MTFR1L, MTG1, MTG2, MTHFD1, MTHFD1L, MTHFD2, MTHFD2L, MTHFS, MTIF2, MTIF3, MTO1, MTPAP, MTRF1, MTRF1L, MTX1, MTX2, MUL1, MUTYH, NADK2, NAGS, NARS2, NBR1, NCEH1, NCOA4, NDUFA1, NDUFA10, NDUFA11, NDUFA12, NDUFA13, NDUFA2, NDUFA3, NDUFA5, NDUFA6, NDUFA7, NDUFA8, NDUFA9, NDUFAB1, NDUFAF1, NDUFAF2, NDUFAF3, NDUFAF4, NDUFAF5, NDUFAF6, NDUFAF7, NDUFB1, NDUFB10, NDUFB11, NDUFB2, NDUFB3, NDUFB4, NDUFB5, NDUFB6, NDUFB7, NDUFB8, NDUFB9, NDUFC1, NDUFC2, NDUFS1, NDUFS2, NDUFS3, NDUFS4, NDUFS5, NDUFS6, NDUFS7, NDUFS8, NDUFV1, NDUFV2, NDUFV3, NEU4, NFS1, NFU1, NGRN, NIF3L1, NIPSNAP1, NIPSNAP2, NIPSNAP3A, NIT1, NIT2, NLN, NLRX1, NME3, NME4, NME6, NNT, NOA1, NSUN3, NSUN4, NT5C, NT5DC2, NT5DC3, NT5M, NTHL1, NUBPL, NUCB2, NUDT13, NUDT19, NUDT2, NUDT5, NUDT6, NUDT8, NUDT9, OAT, OBSCN, OCIAD1, OCIAD2, OGDH, OGDHL, OGG1, OMA1, OPA1, OPA3, OSBPL1A, OSGEPL1, OTC, OXA1L, OXCT1, OXLD1, OXNAD1, OXR1, OXSM, P4HB, PABPC5, PACSIN2, PAICS, PAM16, PANK2, PARK7, PARL, PARS2, PC, PCCA, PCCB, PCK2, PDE12, PDF, PDHA1, PDHA2, PDHB, PDHX, PDK1, PDK2, PDK3, PDK4, PDP1, PDP2, PDPR, PDSS1, PDSS2, PEX11B, PGAM5, PGS1, PHB1, PHB2, PHYH, PI4KA, PICK1, PIF1, PINK1, PISD, PITRM1, PKLR, PLGRKT, PLPBP, PMPCA, PMPCB, PNPLA8, PNPO, PNPT1, POLDIP2, POLG, POLG2, POLRMT, PPA2, PPIF, PPM1K, PPOX, PPTC7, PPWD1, PRDX2, PRDX3, PRDX4, PRDX5, PRDX6, PRELID1, PRELID2, PREPL, PRODH2, PRORP, PRSS35, PRXL2A, PSMA6, PSTK, PTCD2, PTCD3, PTGES2, PTGR3, PTPMT1, PTPN4, PTRH1, PTRH2, PTS, PUS1, PUSL1, PXMP2, PXMP4, PYCR1, PYCR2, PYURF, QDPR, QRSL1, QTRT1, RAB24, RAB32, RAB35, RARS1, RARS2, RBFA, RCN2, RDH11, RDH13, RDH14, RECQL4, REXO2, RFK, RHOT1, RHOT2, RMDN1, RMDN3, RMND1, RNASEH1, ROMO1, RPIA, RPL10A, RPL34, RPL35A, RPS14, RPS15A, RPS18, RPUSD3, RPUSD4, RSAD1, RTN4IP1, SAMM50, SARDH, SARS2, SCCPDH, SCO1, SCO2, SCP2, SDHA, SDHAF1, SDHAF2, SDHB, SDHC, SDHD, SDR39U1, SDSL, SECISBP2, SERAC1, SERHL2, SETD9, SFXN1, SFXN2, SFXN3, SFXN4, SFXN5, SHMT1, SHMT2, SIRT3, SIRT4, SIRT5, SLC16A1, SLC16A11, SLC16A7, SLC22A4, SLC25A1, SLC25A10, SLC25A11, SLC25A12, SLC25A13, SLC25A14, SLC25A15, SLC25A16, SLC25A17, SLC25A19, SLC25A20, SLC25A21, SLC25A22, SLC25A23, SLC25A25, SLC25A26, SLC25A27, SLC25A28, SLC25A29, SLC25A3, SLC25A30, SLC25A31, SLC25A32, SLC25A33, SLC25A34, SLC25A35, SLC25A36, SLC25A38, SLC25A39, SLC25A4, SLC25A41, SLC25A42, SLC25A43, SLC25A44, SLC25A45, SLC25A46, SLC25A47, SLC25A48, SLC25A5, SLC25A51, SLC25A53, SLC25A6, SLC30A6, SLC30A9, SLC37A4, SLIRP, SMDT1, SNAP29, SND1, SOD1, SOD2, SPATA19, SPATA20, SPG7, SPR, SPRYD4, SPTLC2, SQOR, SSBP1, STAR, STARD7, STOM, STOML1, STOML2, STX17, SUCLA2, SUCLG1, SUCLG2, SUGCT, SUOX, SUPV3L1, SYNJ2BP, TACO1, TAMM41, TARS1, TARS2, TCAIM, TCHP, TEFM, TFAM, TFB1M, TFB2M, THEM4, THG1L, THNSL1, TIMCC, TIMM10, TIMM10B, TIMM13, TIMM17A, TIMM17B, TIMM21, TIMM22, TIMM23, TIMM44, TIMM50, TIMM8A, TIMM8B, TIMM9, TIMMDC1, TK2, TKT, TMBIM4, TMEM11, TMEM126A, TMEM126B, TMEM143, TMEM14C, TMEM177, TMEM186, TMEM205, TMEM65, TMEM70, TMLHE, TOMM20, TOMM22, TOMM34, TOMM40, TOMM40L, TOMM5, TOMM6, TOMM7, TOP3A, TPI1, TRAP1, TRIAP1, TRIT1, TRMT1, TRMT10C, TRMT11, TRMU, TRNT1, TRUB2, TSFM, TSPO, TST, TSTD1, TSTD3P, TTC19, TUBB3, TUFM, TXN2, TXNDC12, TXNRD1, TXNRD2, TYSND1, UCP1, UCP2, UCP3, UNG, UQCR10, UQCR11, UQCRB, UQCRC1, UQCRC2, UQCRFS1, UQCRH, UQCRQ, VARS2, VDAC1, VDAC2, VDAC3, VWA8, WARS2, XPNPEP3, YARS2, YBEY, YME1L1

Column: 12864_2022_8404_MOESM7_ESM.xlsx-Sheet1-Unnamed_1
Caption: missing several labels (I-IV) and that Additional files 1, 2, 3, 4, 5, 6, **9**  Additional file 9: Table S7. List of non-mitochondrial protein (Non-MP) genes clustering with the mitochondrial protein genes in cluster I (NuMP-MtMP cluster) in the Main Cows
Genes (494): AARSD1, ABCC9, ABCE1, ABRA, ACTA1, ACTC1, ACTN2, ACTN3, ADCY2, ADCY5, ADPRHL1, ADSL, ADSS1, AGL, AIMP1, AK1, AK6, ALDOA, ALKBH5, ALPK2, ALPK3, AMPD1, AMZ2, ANAPC15, ANAPC16, ANK1, ANKRD2, ANKRD23, ANO2, ANO5, APOBEC2, ARFGAP2, ARIH1, ARIH2, ARMC8, ART1, ART3, ASB10, ASB12, ASB14, ASB15, ASB16, ASB2, ASB5, ATF4, ATG4A, ATP1A4, ATP1B4, ATP2A1, ATP2A2, B3GALT2, BANF1, BEST3, BIN1, BLZF1, BMP5, BOLL, BTBD1, BTC, CA14, CA3, CACNA2D1, CACNB1, CACNG1, CAMK2D, CAND2, CAP2, CAPN3, CAPZA2, CARM1, CASQ1, CASQ2, CAV3, CAVIN4, CCDC141, CCDC43, CCDC59, CCNG1, CDC34, CDC37L1, CDK5RAP1, CDNF, CEP85, CFL2, CHRNA1, CHRNA10, CKM, CLCN1, CLGN, CLIP1, CMYA5, CNBP, COPS3, COPS4, COPS5, COPS8, COQ8A, CORIN, CORO6, CRYAB, CSDE1, CSRP3, CTCFL, CTDNEP1, CTNNA3, CUL1, CUL2, CUL3, CUL5, CUTC, CWC15, CYB5R1, DCAF6, DCUN1D1, DCUN1D2, DDIT4L, DENR, DES, DHRS7C, DNAJC2, DPY30, DRAP1, DVL1, DYRK1B, E2F6, ECPAS, EDA2R, EEF1A2, EIF1, EIF2A, EIF2S2, EIF3J, ELOC, EMC6, EMG1, ENO3, ENTREP1, ENY2, EPM2A, ETFRF1, EYA4, FAF1, FAM114A2, FAM174A, FARSB, FBP2, FBXO31, FBXO32, FBXO40, FEM1A, FHL1, FHL2, FHL3, FIBP, FITM1, FKBP3, FLNC, FNDC5, FSD2, FXR1, FXR2, FYTTD1, GKAP1, GLRX3, GMPR, GPR157, GPR22, GYG1, GYS1, HACD1, HCFC1R1, HHATL, HIF1AN, HIKESHI, HJV, HRC, HSF1, HSPB2, HSPB3, HSPB6, HSPB8, INCA1, INO80C, IPO13, ITGB1BP2, JPH1, JSRP1, KBTBD12, KCNA7, KCNJ11, KCNJ8, KCNN3, KCNQ4, KEAP1, KLHL23, KLHL24, KLHL31, KLHL33, KLHL38, KLHL40, KLHL41, KPNA3, KPNA4, LCMT1, LDB3, LDHA, LMCD1, LMOD2, LMOD3, LRRC10, LRRC14B, LRRC2, LRRC28, LRRC30, LRRC39, LSMEM1, MAF1, MAFA, MAP2K6, MAP3K20, MAPK12, MAPK6, MB, MBNL1, MEMO1, METTL21C, MLF1, MN1, MRM3, MRPL58, MSS51, MSTN, MTLN, MTUS1, MYADML2, MYBPC1, MYBPC3, MYF6, MYH1, MYH2, MYH3, MYH4, MYH7, MYH7B, MYL1, MYL11, MYL2, MYL3, MYLK2, MYLK3, MYO18A, MYO18B, MYOD1, MYOG, MYOM1, MYOM2, MYOT, MYOZ1, MYOZ2, MYPN, MYZAP, NAA20, NAA30, NAA50, NAP1L4, NEB, NEBL, NEDD8, NEXN, NOL3, NPEPL1, NPLOC4, NRAP, NRDC, NSFL1C, NT5C1A, NTPCR, OLA1, OPTN, OSER1, P2RX6, PACSIN3, PAIP1, PAIP2B, PARVB, PCBP1, PCMT1, PDCD5, PDE3A, PDE4C, PDLIM3, PDLIM5, PDRG1, PDZD9, PERM1, PFDN1, PFDN4, PFKFB4, PFKM, PGAM2, PGM1, PHKA1, PHKB, PHKG1, PHPT1, PIGC, PIN4, PKIA, PKM, PKP2, PLAA, PLAAT1, PLCD4, PLN, PLPP7, PNRC1, POLB, POLR2J, POPDC1, POPDC2, PPM1A, PPM1B, PPM1L, PPP1R27, PPP1R3A, PPP1R3C, PPP2R3A, PPP3CB, PPP3CC, PRKAA2, PRKAB2, PRKACA, PROB1, PSMA2, PSMA3, PSMA5, PSMB4, PSMB5, PSMC1, PSMC2, PSMC3, PSMC5, PSMC6, PSMD11, PSMD12, PSMD13, PSMD2, PSMD7, PSME4, PTP4A2, PTP4A3, PYGM, RAB12, RABGGTA, RAD23A, RAD23B, RAD52, RAD9B, RANGRF, RAPGEF1, RAPSN, RBM20, RBM24, RCHY1, RHOBTB1, RHOQ, RILPL1, RNF14, RNF207, RPL3L, RPP30, RRAGD, RRP36, RTN2, RWDD1, RYR1, RYR2, SAR1B, SCHIP1, SCMH1, SCN4A, SCN5A, SEMA6C, SERPINB2, SGCA, SGCB, SGCD, SGCG, SH3BGR, SH3KBP1, SH3RF2, SLAIN2, SLC29A2, SLC2A4, SLC8A1, SMCO1, SMIM19, SMPX, SMTNL1, SMTNL2, SMYD1, SNTA1, SORBS2, SPAG7, SPEG, SPTB, SRF, SRPK3, SSB, SSPN, STAC3, STRADB, STUB1, SUGT1, SYNC, SYNM, SYNPO, SYNPO2, TACC2, TCAP, TCEA3, TCEANC, TEAD1, TECRL, THAP11, THAP9, TMCC1, TMEM161A, TMEM182, TMEM38A, TMEM38B, TMOD1, TMOD4, TNNC1, TNNC2, TNNI1, TNNI2, TNNI3, TNNT1, TNNT2, TNNT3, TNPO3, TOMM70, TPM2, TPM3, TPT1, TRIM54, TRIM55, TRIM63, TRIM7, TRPT1, TSG101, TTC1, TTN, TUBA8, TXLNB, UBAC1, UBALD1, UBE2B, UBE2D1, UBE2G1, UBE3A, UBQLN2, UBR2, UBR3, UBXN2A, UCKL1, UNC45B, UQCC1, UQCC2, USP13, USP2, USP25, USP28, USP47, UTP11, VAPA, VBP1, VGLL2, VLDLR, WBP11, WWP1, XIRP1, XIRP2, YBX3, YIPF7, YTHDF1, ZFAND5, ZFAND6, ZFP91, ZNF106, ZNF358, ZNF672, ZYG11B

Column: 12864_2022_8404_MOESM5_ESM.xlsx-Sheet1-Unnamed_1
Caption: 4 was missing several labels (I-IV) and that Additional files 1, 2, 3, 4, **5**  Additional file 5: Table S5. List of Mitochondrial protein genes derived from Mitocarta in Sheep
Genes (820): AARS2, AASS, ABAT, ABCB10, ABCB6, ABCB7, ABCB8, ABCB9, ABCD2, ABCD3, ABCF2, ABHD10, ABHD11, ACAA1, ACAA2, ACACA, ACACB, ACAD10, ACAD11, ACAD8, ACAD9, ACADS, ACADSB, ACADVL, ACAT1, ACCS, ACLY, ACO1, ACO2, ACOT7, ACOT9, ACOX1, ACOX3, ACP6, ACSF2, ACSF3, ACSL1, ACSL4, ACSL6, ACSM1, ACSM3, ACSM5, ACSS1, ACSS3, ADCK1, ADCK2, ADCK5, ADHFE1, AFG1L, AFG3L2, AGK, AGMAT, AGPAT5, AGR2, AGXT2, AHCYL1, AIFM1, AIFM2, AK2, AK3, AKAP1, AKAP10, AKR7A2, ALAS1, ALAS2, ALDH18A1, ALDH1L1, ALDH1L2, ALDH2, ALDH3A2, ALDH5A1, ALDH6A1, ALDH7A1, ALDH9A1, ALKBH1, ALKBH3, ALKBH7, AMACR, AMT, ANGEL2, APEX2, APOO, APOOL, ARF5, ARG2, ARL2, ARMC10, ASAH2, ATAD1, ATAD3A, ATIC, ATP10D, ATP5F1A, ATP5F1B, ATP5F1D, ATP5MC1, ATP5MC2, ATP5MC3, ATP5MG, ATP5PB, ATP5PD, ATP5PF, ATP5PO, ATXN2, AUH, AURKAIP1, BAD, BAK1, BAX, BCAT2, BCKDHA, BCKDK, BCL2L1, BDH1, BID, BLOC1S1, BLTP2, BNIP3L, BOLA1, BOLA3, BPHL, C1QBP, CA5A, CA5B, CARS2, CASP8, CAT, CBR3, CCDC127, CCDC51, CCDC90B, CCT7, CDC25C, CEP89, CHCHD1, CHCHD3, CHCHD4, CHCHD5, CHCHD7, CHDH, CHPT1, CKMT1A, CKMT2, CLIC4, CLPB, CLPP, CLPX, CMC2, CMPK2, COA8, COASY, COQ10B, COQ3, COQ4, COQ5, COQ6, COQ7, COQ9, COX15, COX5A, COXFA4, CPOX, CPS1, CPT1A, CPT1B, CPT1C, CPT2, CRAT, CROT, CRY1, CRYZ, CS, CYB5A, CYP11A1, DAP3, DARS2, DBI, DCAKD, DCXR, DDAH1, DECR1, DELE1, DGUOK, DHCR24, DHRS1, DHRS7B, DHX30, DIABLO, DLAT, DLD, DLST, DMAC2, DMAC2L, DMGDH, DMPK, DNA2, DNAJC11, DNAJC28, DNAJC4, DNM1L, DUS2, DUSP26, EARS2, ECH1, ECHDC1, ECHDC3, ECHS1, ECI1, ECI2, ECSIT, EFHD1, EHHADH, ELAC2, ENDOG, EPHX2, ERAL1, ETFDH, ETHE1, EXOG, FABP1, FAHD2A, FAM162A, FAM185A, FASN, FASTKD1, FASTKD2, FASTKD3, FASTKD4, FBXL4, FDX1, FDX2, FDXR, FH, FIS1, FKBP10, FLAD1, FOXRED1, FPGS, FTH1, FTMT, FUNDC1, FUNDC2, FXN, GADD45GIP1, GAPDH, GATC, GATM, GCAT, GCDH, GDAP1, GFM1, GFM2, GHITM, GK, GLDC, GLRX2, GLRX5, GLS, GLS2, GLUD1, GLYCTK, GOT2, GPAM, GPD2, GPI, GPT2, GRHPR, GRPEL1, GRPEL2, GRSF1, GSTK1, GSTZ1, GTPBP10, GTPBP3, GUF1, HADH, HADHA, HADHB, HAGH, HAO2, HARS2, HDHD3, HEBP1, HEMK1, HIBADH, HIBCH, HIGD1A, HIGD2A, HINT2, HINT3, HK1, HK2, HMBS, HMGCL, HMGCS2, HOGA1, HSCB, HSD17B10, HSD17B4, HSDL1, HSDL2, HSPA9, HSPD1, HTATIP2, HTRA2, IARS2, IBA57, IDE, IDH1, IDH2, IDH3A, IDH3B, IDH3G, IMMP1L, IMMT, ISOC2, IVD, KARS1, KGD4, KIF1B, KMO, KRT5, L2HGDH, LACTB, LACTB2, LAMC1, LAP3, LARS2, LDHAL6B, LDHB, LDHD, LETM1, LETM2, LETMD1, LIAS, LIPT1, LONP1, LONP2, LRPPRC, LYPLA1, LYPLAL1, LYRM1, LYRM2, LYRM9, MALSU1, MAOA, MAOB, MARS2, MAVS, MCAT, MCCC1, MCCC2, MCEE, MCU, MCUR1, MDH1, MDH2, ME1, ME2, ME3, MECR, METAP1D, METTL15, METTL17, METTL5, METTL8, MFF, MFN1, MFN2, MGARP, MGME1, MGST1, MGST3, MICU1, MICU2, MIEF1, MIMS1, MIMS2, MIX23, MLH1, MLYCD, MMAB, MMACHC, MMADHC, MMUT, MOCS1, MPC2, MPST, MPV17, MPV17L, MPV17L2, MRM1, MRPL1, MRPL10, MRPL11, MRPL13, MRPL14, MRPL15, MRPL16, MRPL17, MRPL18, MRPL19, MRPL2, MRPL20, MRPL22, MRPL24, MRPL27, MRPL28, MRPL3, MRPL30, MRPL32, MRPL34, MRPL37, MRPL38, MRPL39, MRPL4, MRPL42, MRPL44, MRPL45, MRPL46, MRPL47, MRPL48, MRPL49, MRPL50, MRPL51, MRPL52, MRPL53, MRPL55, MRPL9, MRPS10, MRPS11, MRPS12, MRPS14, MRPS15, MRPS16, MRPS18A, MRPS18B, MRPS18C, MRPS2, MRPS21, MRPS22, MRPS23, MRPS24, MRPS25, MRPS27, MRPS30, MRPS31, MRPS33, MRPS34, MRPS35, MRPS5, MRPS7, MRPS9, MRRF, MRS2, MSRA, MSRB3, MTCH2, MTCP1, MTFMT, MTFP1, MTFR1, MTFR1L, MTG1, MTG2, MTHFD1, MTHFD1L, MTHFD2, MTHFD2L, MTIF2, MTIF3, MTO1, MTPAP, MTRF1, MTRF1L, MTX1, MTX2, MUTYH, NADK2, NAGS, NARS2, NBR1, NCEH1, NCOA4, NDUFA10, NDUFA11, NDUFA12, NDUFA2, NDUFA3, NDUFA6, NDUFA7, NDUFA8, NDUFA9, NDUFAF1, NDUFAF3, NDUFAF4, NDUFAF5, NDUFAF6, NDUFAF7, NDUFB1, NDUFB10, NDUFB11, NDUFB2, NDUFB3, NDUFB4, NDUFB5, NDUFB6, NDUFB7, NDUFB8, NDUFB9, NDUFC2, NDUFS1, NDUFS2, NDUFS3, NDUFS4, NDUFS5, NDUFS7, NDUFV1, NDUFV3, NFS1, NGRN, NIF3L1, NIPSNAP1, NIPSNAP2, NIPSNAP3A, NIT2, NLN, NLRX1, NME6, NMNAT3, NNT, NOA1, NSUN3, NSUN4, NT5C, NT5DC2, NT5DC3, NTHL1, NUBPL, NUCB2, NUDT13, NUDT19, NUDT2, NUDT5, NUDT6, NUDT9, OAT, OCIAD1, OCIAD2, OGDH, OGDHL, OGG1, OMA1, OPA1, OSBPL1A, OSGEPL1, OTC, OXA1L, OXCT1, OXLD1, OXNAD1, OXR1, OXSM, P4HB, PABPC5, PACSIN2, PAICS, PARK7, PARL, PARS2, PC, PCBD2, PCCA, PCCB, PDF, PDHA1, PDHB, PDHX, PDK1, PDK2, PDK3, PDK4, PDP1, PDP2, PDSS1, PDSS2, PET100, PEX11B, PHB1, PHYH, PITRM1, PKLR, PLGRKT, PLPBP, PMAIP1, PMPCA, PMPCB, PNPLA8, PNPO, PNPT1, POLDIP2, POLG, POLG2, PPA2, PPM1K, PPOX, PPTC7, PPWD1, PRDX2, PRDX3, PRDX5, PRDX6, PRELID1, PRELID2, PREPL, PRODH2, PRORP, PRSS35, PRXL2A, PSMA6, PTCD1, PTCD2, PTCD3, PTGES2, PTGR3, PTPMT1, PTPN4, PTRH1, PTRH2, PUS1, PUSL1, PYCR1, PYURF, QDPR, QRSL1, QTRT1, RAB24, RARS1, RARS2, RBFA, RCN2, RDH11, RDH13, RECQL4, REXO2, RHOT1, RHOT2, RMDN1, RMDN3, RMND1, RNASEH1, ROMO1, RPIA, RPL34, RPS14, RPS15A, RPS18, RPUSD3, RPUSD4, RSAD1, RTN4IP1, SAMM50, SCCPDH, SCP2, SDHA, SDHAF1, SDHAF2, SDHC, SDSL, SECISBP2, SEPTIN4, SERAC1, SERHL2, SETD9, SFXN1, SFXN2, SFXN3, SFXN4, SFXN5, SHMT1, SHMT2, SIRT3, SIRT4, SIRT5, SLC16A1, SLC16A7, SLC22A4, SLC25A10, SLC25A11, SLC25A12, SLC25A13, SLC25A14, SLC25A15, SLC25A17, SLC25A19, SLC25A20, SLC25A21, SLC25A22, SLC25A23, SLC25A24, SLC25A25, SLC25A26, SLC25A27, SLC25A28, SLC25A29, SLC25A3, SLC25A30, SLC25A31, SLC25A32, SLC25A33, SLC25A34, SLC25A35, SLC25A38, SLC25A39, SLC25A4, SLC25A43, SLC25A44, SLC25A45, SLC25A46, SLC25A48, SLC25A51, SLC25A53, SLC30A6, SLC30A9, SLC37A4, SLIRP, SND1, SOD1, SOD2, SPATA19, SPATA20, SPG7, SPR, SPRYD4, SPTLC2, SQOR, SSBP1, STAR, STARD7, STOM, STOML1, STOML2, STX17, SUCLA2, SUCLG1, SUCLG2, SUGCT, SUOX, SUPV3L1, SYNJ2BP, TAMM41, TARS1, TARS2, TCAIM, TCHP, TCIRG1, TDRKH, TEFM, TFB1M, TFB2M, THG1L, TIMCC, TIMM10, TIMM10B, TIMM17A, TIMM17B, TIMM21, TIMM44, TIMM50, TIMM8A, TIMM8B, TIMM9, TIMMDC1, TKT, TMEM11, TMEM126A, TMEM126B, TMEM143, TMLHE, TOMM22, TOMM34, TOMM40, TOMM40L, TOMM5, TOP3A, TPI1, TRAP1, TRIAP1, TRIT1, TRMT10C, TRMT11, TRMT61B, TRNT1, TRUB2, TSFM, TSPO, TST, TSTD1, TSTD3P, TTC19, TUFM, TXN2, TXNRD1, TYSND1, UCP1, UCP2, UCP3, UNG, UQCRH, VARS2, VDAC1, VDAC2, VDAC3, VWA8, WARS2, WDR81, XPNPEP3, YARS2, YBEY, YME1L1
